Gene lists read by software from the paper's tables and supplementary files (Rummagene). Names were converted to human gene symbols, whatever the organism studied; row order is not kept.

Genes (5): DSP, FLNC, LMNA, RBM20, TTN
Column: xwag048_Supplementary_Data.docx-0-Gene; xwag048_Supplementary_Data.docx-5-Genotype_group

Genes (6): DSP, MYBPC3, MYH7, TNNI3, TNNT2, TTN
Column: xwag048_Supplementary_Data.docx-2-Gene

Genes (9): BAG3, DES, DSP, KCNJ2, LMNA, MYH7, PKP2, TNNT2, TTN
Column: xwag048_Supplementary_Data.docx-2-Gene_1

Paper: PMC13739353
